Paper: PMC12354920 (part 3 of 3)
Source: Rummagene, which extracts columns of genes from supplementary tables. Genes are given as human symbols even where the study used another organism, and not in the table's order.

Column: 41598_2025_15843_MOESM2_ESM.xlsx-subgroup_4_adenovirus-gene_name
Genes (620): A2M ABLIM2 ACE ADAMTS1 ADAMTS4 ADAMTS9 ADAR ADARB1 ADIRF ADTRP AFAP1L1 AFDN AIF1L AIM2 AKAP12 ALDH1L1 ALOX15 ALPK3 AMOT AMOTL1 AMY2B ANKRD22 ANKS6 ANP32B ANXA11 APBB2 APOBEC3A APOL3 APOL6 AQP1 AQP7 ARAP3 ARHGAP28 ARHGAP29 ARHGAP31 ARHGEF15 ARHGEF17 ARL8B ARMCX2 ATP8B1 BAALC BAK1 BCAR1 BCL6B BET1 BLVRA BLZF1 BUD31 C12orf57 C14orf132 C1orf115 CA2 CACNG8 CADPS2 CAMK1D CARD10 CASKIN2 CASP1 CASTOR2 CAV1 CAVIN1 CBX1 CBX2 CCL5 CCM2L CCNG2 CCNI CCNK CCR1 CCR2 CCR5 CD300E CD53 CDH11 CDHR3 CDKAL1 CELF2 CENPB CEP112 CEP162 CEP19 CEP72 CERK CHD7 CHST3 CIMAP1B CLC CLEC7A CMPK2 CMTM6 CNKSR3 CNN3 CNRIP1 COL11A2 COL2A1 COX4I1 CRHBP CRIP2 CRTAP CSRP2 CTBP2 CTSS CUL1 CX3CR1 CYB5R5 CYBB CYYR1 DAD1 DDB2 DDIT4 DDX42 DDX60 DENND2A DHX58 DLC1 DLG5 DNASE1L3 DNMT1 DNMT3A DOCK6 DPH5 DPYSL3 DRAM1 DRAXIN DSTN DTX3L DYRK2 DZIP1L EEF1A1 EEF1B2 EEF1D EEF2 EFCC1 EFNB2 EIF2AK2 EIF3D EIF3E EIF3F EIF3H EIF3K EIF3L EIF4B ELF1 EMX2 ENG EPAS1 EPHB4 EPSTI1 ERBB2 ERGIC3 ERP44 ETS1 ETS2 ETV3 ETV6 FAM168B FARP1 FAU FBL FCER2 FCHO1 FCN2 FEZ1 FGD5 FGF12 FGFR1OP2 FGG FGL2 FKBP10 FLACC1 FLT1 FMNL3 FOXA2 FRMD4A FSCN1 FYB1 GARNL3 GARRE1 GATA4 GATA6 GBP1 GBP4 GBP5 GNA11 GNG12 GNS GPR4 GRAP GXYLT1 H2AC25 H2BC21 H2BC9 H3C10 HADHB HBG2 HDGFL3 HECW2 HELZ2 HERC5 HERC6 HES1 HIP1 HLA-DQA2 HNRNPA1 HSPA12B ICAM3 ID3 IFI27 IFI35 IFI44 IFI44L IFI6 IFIH1 IFIT1 IFIT2 IFIT3 IFIT5 IFITM1 IFITM3 IFNGR1 IFT54 IGFBP4 IL12RB2 IL1R1 IL33 INMT IRAK1BP1 IRF7 ISG15 JAK2 JCAD KAZN KCNC4 KCNMB4 KCNQ3 KCTD15 KDM1B KIAA1217 KIAA1671 KIAA1958 KIF1C KIF26A KL KLHDC7B KLHL36 KLHL7 KLRB1 KNDC1 KNOP1 KRT18 LAP3 LCP2 LDB2 LDLR LGALS9 LIFR LIMCH1 LIMS2 LMCD1 LRCH1 LTB LY6E LYVE1 MAGI1 MAP4K4 MARCKSL1 MAT1A MCC MDM2 MED13 MICAL3 MICB MID1 MOAP1 MPDZ MR1 MRC1 MS4A6A MSR1 MT2A MTCL1 MTDH MTHFD2 MX1 MX2 MXRA7 MYD88 MYH10 MYO10 MYO6 NAA16 NACA NAGA NAPA NCR1 NEBL NES NEURL1B NEXN NFIC NHERF2 NIBAN3 NMI NOP53 NOS1 NOVA2 NPAS2 NR2F1 NR2F2 NR5A1 NR5A2 NRN1 NRP1 NSG1 NSMCE1 NUAK1 NUDT14 NUDT3 OAS1 OAS2 OAS3 OASL OCIAD1 OGFOD1 OIT3 OLFM1 PABPC1 PABPC4 PADI4 PALM PARP12 PARP14 PARP9 PARVA PCDH17 PDCD10 PDE10A PDE2A PDE7B PDLIM3 PEX3 PGPEP1 PHB2 PHLDB1 PHLDB2 PI4K2B PIK3R3 PKN3 PKP4 PLCB1 PLEKHA4 PLEKHG1 PLEKHG5 PLK2 PLSCR1 PLVAP PMEPA1 PML PNRC1 PODXL POLE2 PPDPF PPM1F PPP1R12C PPP1R13B PPP1R9A PPP4R1 PRICKLE2 PRKCE PRKD1 PRMT2 PROCR PRXL2A PSAP PSMA4 PSMB9 PSME2 PSME3IP1 PSTPIP2 PTPN11 PTPN21 PTPRM PTPRN2 PXDN QARS1 QTGAL RAB11FIP5 RAB13 RAB8A RACK1 RAI14 RAMP2 RAPGEF3 RAPGEF5 RAPH1 RASAL2 RASIP1 RASSF3 RASSF8 RBFOX2 RBL2 RBP1 RBP7 RDX REPS1 RFC4 RFLNB RGL2 RHOC RIC1 RNASEH1 RNASEK RNF213 ROBO4 RP1 RPL10 RPL10A RPL11 RPL12 RPL13 RPL13A RPL15 RPL18 RPL18A RPL19 RPL22 RPL23 RPL24 RPL26 RPL27 RPL27A RPL3 RPL30 RPL31 RPL32 RPL34 RPL35 RPL35A RPL37 RPL37A RPL38 RPL4 RPL5 RPL6 RPL7 RPL7A RPL8 RPLP0 RPLP1 RPLP2 RPS10 RPS11 RPS12 RPS13 RPS14 RPS15A RPS16 RPS18 RPS19 RPS2 RPS20 RPS21 RPS23 RPS24 RPS27 RPS27A RPS3 RPS3A RPS5 RPS6 RPS6KA2 RPS6KA3 RPS7 RPS8 RPS9 RPSA RRM2 RRP8 RSAD2 RTL10 RYR3 S100A16 SAMD9 SAMD9L SCN2A SDK1 SELENOW SEMA6B SEPSECS SEPTIN10 SERPING1 SGCE SH2D1B SH3BP5 SH3D19 SH3GL1 SH3PXD2A SHANK3 SHE SHISA5 SHROOM2 SIGLEC1 SIK2 SKI SLAMF7 SLC24A1 SLC9D1 SMAD9 SMC1A SMCHD1 SORBS1 SOX17 SOX4 SP110 SPATS2L SPRY4 SPTAN1 SPTBN1 SPTLC2 SRGAP1 ST8SIA4 STAB2 STAT1 STAT2 STIL STK35 STOX2 SWT1 SYNJ2BP SYNPO TAF15 TBC1D16 TBL1X TCEAL4 TCF7L1 TCIM TCP11L2 TEAD4 TENT2 TFEC TGM2 THRA TIMP3 TJP1 TLE1 TLR7 TMEM223 TNFAIP1 TNFSF10 TNFSF13B TNS1 TOMM7 TOP1 TOP1MT TOR1AIP1 TP53I11 TPT1 TRAFD1 TRAK2 TRIM22 TRIM38 TRIM56 TRIM65 TRIM69 TRIR TSGA10 TTC28 TTC3 TTLL11 TUBB6 TULP4 TYMP UACA UBE2L6 UBTF UBXN4 UNC119B USHBP1 USP13 USP15 USP18 UXT VASH1 VEGFB VIM VRK2 VSIG10 WASL WDFY1 WSCD1 WWTR1 XAF1 XRN1 YAP1 YBEY ZBP1 ZBTB46 ZBTB47 ZC3H13 ZCCHC2 ZFAND2A ZFTA ZNF112 ZNF117 ZNF219 ZNF395 ZNF397 ZNF426 ZNF445 ZNF462 ZNF473 ZNF574 ZNF578 ZNF608 ZNF609 ZNF667 ZNF704 ZNF853 ZNF91 ZSWIM9

Column: 41598_2025_15843_MOESM3_ESM.docx-2-Gene_Symbol
Genes (28): ADAMTS9 CCR5 CD300E CTSS CUL1 CX3CR1 DNMT1 EPSTI1 FGL2 HERC6 IFI27 IFI44L KLHDC7B MRC1 NEURL1B PKP4 PNRC1 PSME2 RDX RFLNB SAMD9 SH3BP5 SHISA5 STAT2 TLR7 TPT1 TRIM38 TRIM69

Column: 41598_2025_15843_MOESM3_ESM.docx-3-Gene_Symbol
Genes (19): APOC1 APOC3 APOH ATIC CAV1 DLG5 GGT7 JAK2 KLHL3 LBH MAPKAPK2 MTHFD2 NCKAP1 PEDS1 PPM1L STAT1 TLR1 TNFSF10 WASF1
